Paper: PMC4812529
Gene lists read by software from the paper's tables and supplementary files (Rummagene). Names were converted to human gene symbols, whatever the organism studied; row order is not kept.

Column: mv-v22-234.nxml--Gene; mv-v22-234.nxml--Primers
Caption: the disease, primers were designed to amplify the sequences that contained the mutation sites (**Table 3**)  Primers used for the identification of the pathogenic mutation in this familyNRLTRIM32CERKLSTL2TREX1BEST1
Genes (6): BEST1 CERKL COL11A1 NRL TREX1 TRIM32
